Source: Rummagene, which extracts columns of genes from supplementary tables. Genes are given as human symbols even where the study used another organism, and not in the table's order.

Genes (6): IGF1R, IGF2BP3, IGFBP1, IGF2, IGFBP3, IGF1
Column: 41598_2020_Article_65006.nxml--Variable
Caption: Our present results confirmed that SOX2 regulates IGF2/IGF**1**  Univariate and multivariate analyses of IGF signaling factors on recurrence-free survival in bladder cancer patients from TCGA_BLCA cohortHazard ratio (95% CI)IGF1≥IGF2IGF1RIGFBP1IGFBP3IGF2BP3

Paper: PMC7237425
